Paper: PMC5380212
Source: Rummagene, which extracts columns of genes from supplementary tables. Genes are given as human symbols even where the study used another organism, and not in the table's order.

Column: v1.xml-Table_3-Unnamed_0
Genes (8): CRP, IL6, VWF, LCN2, BDNF, PROZ, ENO2, TNFRSF1A
